Paper: PMC10187261 (part 1 of 2)
Gene lists read by software from the paper's tables and supplementary files (Rummagene). Names were converted to human gene symbols, whatever the organism studied; row order is not kept.

Column: media-2.xlsx-iHPF_A-gene
Caption: shown in (C) and (D); Full list of differentially expressed genes is available in **SI Table 1**
Genes (706): AAK1 ABI3BP ABLIM3 ACAT2 ADAM19 ADAMTS2 ADAMTS5 AEBP1 AGPAT5 AKAP12 AKAP9 AKR1B1 ALCAM ALDH3B1 ALDH7A1 ALYREF AMIGO2 ANGPT1 ANGPTL4 ANKRD1 ANLN ANP32A ANP32B ANP32E APCDD1 APCDD1L APOL2 ARL4A ARL6IP1 ARL6IP6 ARLN ASB5 ASF1B ASPM ATAD2 ATAD5 ATOX1 ATP2B1 ATP2B4 ATP5F1E ATP5ME ATP5MK ATP6V0E1 ATP6V1D ATP6V1F ATP6V1G1 AURKB BAIAP2 BAX BBLN BCAS4 BCL2L12 BCL3 BDKRB2 BDNF BEX1 BEX3 BGN BID BIRC5 BNIP3L BRCA1 BRCA2 BRI3 BUB1 BUB1B C1R C1orf122 CACYBP CALM3 CAMK2N1 CARHSP1 CCDC107 CCDC68 CCDC8 CCDC80 CCL2 CCNA1 CCNA2 CCNB1 CCNB2 CCND2 CCND3 CCNL1 CCT4 CD151 CD248 CD9 CDC20 CDC42EP3 CDC6 CDCA3 CDCA7 CDCP1 CDH13 CDH6 CDK1 CDK4 CDK6 CDKN2A CDKN3 CDT1 CENPE CENPF CENPH CENPK CENPM CENPN CENPU CENPV CENPW CEP55 CHAF1A CHN1 CHPF CHPF2 CHRM2 CHRNA1 CIP2A CKS1B CLEC14A CLMB CLSPN CNBP COL3A1 COL6A2 COL8A1 COMMD6 COPS9 COPZ2 COX14 CPA4 CPNE8 CRADD CREB3 CRIM1 CRIP2 CSE1L CSPG4 CST3 CTSL CTSZ CTTNBP2NL CXCL5 CYB5A CYB5R1 CYBA CYBRD1 CYGB CYP1B1 DAZAP1 DBF4 DCTPP1 DDA1 DDB2 DDIT4 DDX39A DDX60L DEK DEPDC1 DHCR7 DHFR DIAPH3 DIRAS3 DLGAP5 DNAJB4 DNAJC9 DNER DNMT1 DPH3 DPYSL2 DPYSL3 DSEL DTL DTYMK DUT DYNC2I2 EBNA1BP2 EBP ECM1 EDN1 EFEMP1 EFEMP2 ELL2 EMILIN1 EMP2 EPHX4 ERCC1 EREG ERRFI1 ESM1 EVA1B EXOSC2 EXOSC8 F2R FABP5 FADS1 FADS2 FADS3 FAM111B FAM167A FAM20C FAM229B FAM3C FAM89B FASN FBL FBLN5 FBN1 FBN2 FBXO5 FCGRT FDFT1 FDPS FDXR FEN1 FGF2 FHOD3 FJX1 FKBP11 FKBP4 FLNC FLT1 FN1 FOSB FOXD1 FOXM1 FRMD6 FST FSTL3 FUCA1 FUOM G0S2 GABARAP GAL GALNT5 GAS2L1 GAS6 GBP3 GCLM GDF6 GFPT2 GGCT GINS2 GLIPR1 GLO1 GMNN GMPS GNAS GNG11 GOLM1 GOPC GPRC5A GREM1 GRINA GTF2I GTSE1 GUK1 GYPC H1-0 H1-1 H1-10 H1-3 H1-4 H1-5 H2AX H2AZ1 H2AZ2 H3-3B HACD3 HAS2 HAT1 HDGF HELLS HERC4 HES1 HGF HIPK2 HMGA2 HMGB1 HMGB2 HMGB3 HMGCR HMGCS1 HMGN2 HMMR HNRNPA1 HNRNPA2B1 HNRNPA3 HNRNPD HNRNPDL HNRNPF HNRNPH3 HNRNPM HNRNPR HPRT1 HSBP1L1 HSP90AA1 HSPA5 HSPA9 HSPB6 HSPD1 HTATIP2 HTR1F IDH2 IDI1 IER2 IER5 IFI27L2 IFI6 IFIT3 IGF2 IGF2BP3 IGFBP5 IGFBP7 IL11 IL13RA2 ILF2 IMPDH2 INHBA INSIG1 IRS1 ISG15 ISL1 ISLR ITGA1 ITGA3 ITGB3BP JAM3 JCAD JOSD2 JUN KCNMA1 KDELR3 KIF11 KIF20A KIF20B KIF4A KITLG KLF12 KNL1 KPNA2 KRT19 KRTAP1-5 KRTAP2-3 LACTB LASP1 LBR LDOC1 LEPROT LIMCH1 LIN7A LMNB1 LMNB2 LMO7 LOXL2 LOXL3 LPCAT2 LPP LPXN LRP10 LRR1 LRRFIP1 LSM2 LTBP1 LUM MAD2L1 MAGEH1 MAGOH MALL MANF MAP1A MBP MCM10 MCM3 MCM4 MCM5 MCM6 MCM7 MCUB MEIS2 MEST MFAP2 MFGE8 MFSD12 MICAL2 MIS18A MKI67 MMD MOK MPC2 MRC2 MRPL39 MRPS6 MSH2 MSH6 MSMO1 MSRB2 MT-ND1 MT-ND2 MT-ND6 MT1A MT1E MT1X MT2A MTHFD1 MTUS1 MVD MXD4 MXRA5 MYBL1 MYBL2 MYEOV MYH10 MYH9 MYL9 MYLK MYPN MZT1 NABP1 NAMPT NASP NBL1 NCAM2 NCAPD2 NCAPD3 NCAPG NDC80 NDFIP2 NDN NDUFA3 NDUFB1 NEGR1 NEO1 NES NFIA NIBAN1 NICOL1 NID1 NINJ1 NME3 NOP58 NOVA1 NPDC1 NPEPL1 NPTX1 NPW NR2F1 NRGN NRP2 NSD2 NT5E NUCKS1 NUDT14 NUDT21 NUF2 NUP107 NUP37 NUPR1 NUSAP1 ODC1 OGFRL1 OPTN ORC6 OSMR OSR2 PACSIN3 PAICS PAK2 PALLD PALS1 PARP1 PAX9 PBK PCDH18 PCDH7 PCLAF PCNA PCOLCE PDGFRA PDLIM1 PDLIM2 PDLIM3 PDPN PELO PHF19 PHF5A PHGDH PIMREG PIP5K1C PLAC8 PLAC9 PLAT PLAU PLCB4 PLEKHA7 PLK1 PLP2 PLPP4 PNPLA3 POLD4 POLR2H POLR2L POLR3G POSTN PPIH PRC1 PRICKLE1 PROCR PRRX1 PSAT1 PSG5 PSIP1 PSMC3IP PSMG1 PTGES3 PTGS1 PTMA PTTG1 PTX3 PWWP3A PXDN QSOX1 RAB3B RAD21 RAI14 RALA RAMP1 RANBP1 RASIP1 RASSF6 RBBP7 RBMX RCAN1 RCC1 RDH10 RFC2 RFC4 RFC5 RFTN1 RGS17 RHOB RNF141 ROMO1 RPA1 RPA3 RPL39L RRAS RRM1 RRM2 RSRC2 RTL8C S100A10 S100A13 SAC3D1 SAE1 SAMD9 SAMD9L SCARA3 SCD SCN9A SCUBE3 SEC14L1 SELENOM SEMA3C SERINC2 SERINC3 SERPINB7 SERPINE1 SERPINE2 SERPINF1 SERPINH1 SGK1 SH3BGRL SH3BGRL3 SHCBP1 SHMT2 SIN3A SIX1 SKAP2 SLBP SLC14A1 SLC16A4 SLC16A6 SLC20A1 SLC25A4 SLC25A5 SLC2A3 SLC44A1 SLC7A11 SLIT2 SMAP2 SMC2 SMC3 SMC4 SMURF2 SNCA SNRNP40 SNRNP70 SNRPA1 SNRPB SNRPD1 SORT1 SP110 SP140L SPAG5 SPATS2 SPC24 SPC25 SPHK1 SPOCK1 SPON2 SPRY1 SQLE SRGN SRSF4 SSH1 SSRP1 SSX2IP STC1 STC2 STEAP1 STMN1 STMN3 SUPT16H SYNGR1 SYNGR2 SYNJ2 SYNRG TACC3 TAGLN TCEAL3 TCEAL4 TCF12 TCP1 TENM1 TEX30 TFPI TFPI2 TGFBR3L TGM2 THBS1 THY1 TIMP3 TIPARP TK1 TLCD5 TLN1 TM4SF1 TMEM100 TMEM106B TMEM106C TMEM134 TMEM171 TMEM97 TMPO TNFAIP6 TNFRSF11B TNFRSF12A TNS3 TOMM40 TOMM7 TOP2A TOX TOX2 TP53I3 TPBG TPM1 TPX2 TRADD TRAM1 TRAP1 TRIB3 TRIM28 TRIP13 TROAP TTC3 TUBB2A TUBB4B TYMS UACA UBE2C UBE2S UBE2T UCHL1 UCK2 UGDH UHRF1 UQCR11 USP1 USP44 USP53 VAMP5 VAMP8 VCAN VRK1 WDHD1 WDR76 WNT5A WNT5B XPOT ZFP36L2 ZMAT3 ZNF804A ZNRF1 ZWINT

Column: media-2.xlsx-iHPF_B-gene
Caption: shown in (C) and (D); Full list of differentially expressed genes is available in **SI Table 1**
Genes (1083): A1BG ABCC3 ABCC4 ABHD16A ABI3BP ABLIM3 ACAA2 ACAP2 ACAT2 ACKR3 ACO1 ACTA2 ACTR1B ACVRL1 ADAM19 ADAMTS1 ADAMTS2 ADAMTS5 ADAMTS6 ADAP2 ADAR ADD3 ADGRE5 ADIRF AEBP1 AGPAT5 AGPS AHNAK2 AIG1 AK1 AK3 AKAP12 AKR1B1 AKR1C1 ALAS1 ALCAM ALDH1A3 ALDH2 ALDH3B1 ALDH6A1 ALDH7A1 ALPK2 ALYREF ANGPT1 ANGPTL4 ANLN ANO4 ANP32A ANP32B ANP32E ANTXR1 ANTXR2 ANXA1 ANXA5 APEX1 APOBEC3C APOL2 APOL6 AREG ARF4 ARHGAP18 ARHGAP22 ARHGAP23 ARHGAP29 ARL2BP ARL3 ARL4A ARLN ARMC9 ARMCX2 ASAH1 ATF6 ATOX1 ATP13A3 ATP5F1E ATP5IF1 ATP5ME ATP6AP1 ATP6V0C ATP6V0E1 ATP6V1A ATP6V1D ATP6V1F ATP6V1G1 ATP9A AVPI1 B2M BAG3 BAIAP2 BANF1 BAX BBC3 BBLN BCAR1 BCAT1 BCO2 BDKRB1 BDNF BEX3 BGN BIRC5 BIRC6 BMP5 BMPR2 BRI3 BRIX1 BTBD8 BTRC BUB1 BUB3 C12orf75 C18orf32 C1S C1orf122 C1orf54 CACYBP CALM2 CALM3 CAPG CARD16 CASP1 CASP4 CAVIN2 CBR3 CBX5 CCBE1 CCDC102B CCDC107 CCDC34 CCDC71L CCDC8 CCDC80 CCDC85B CCL2 CCNB1 CCNB2 CCND1 CCND3 CCNG1 CCNI CCT4 CCT5 CCT7 CD1D CD248 CD40 CD44 CD47 CDA CDC20 CDC42EP2 CDCA3 CDCA7 CDH11 CDH13 CDK4 CDK6 CDKN2A CDKN3 CDT1 CEBPD CENPF CENPH CENPK CENPM CENPN CENPU CENPV CENPW CEP15 CEP55 CFD CFH CHAC1 CHCHD10 CHML CHN1 CHPF2 CHRM2 CHRNA1 CIBAR1 CIP2A CIT CITED2 CKS1B CLASP1 CLDN11 CLEC11A CLIC3 CLMP CLSPN CNBP COA1 COL3A1 COL4A1 COL4A2 COL5A1 COL5A2 COL6A1 COL6A2 COL7A1 COMMD4 COMMD6 COPS9 COPZ2 CORO2B COX20 CPD CREB3 CRIM1 CRIP2 CRISPLD2 CSE1L CSF1 CSGALNACT2 CSPG4 CTBP1 CTDNEP1 CTNNAL1 CTSO CTSZ CYB5A CYB5R1 CYBA CYP1B1 CYP2S1 DAZAP1 DCBLD1 DCBLD2 DDA1 DDB2 DDR2 DDX10 DDX39A DDX60L DEK DENND10 DENND2A DERA DHCR7 DHRS3 DIAPH3 DICER1 DIO2 DIPK1A DIXDC1 DKK3 DLGAP5 DNAJB4 DNAJC1 DNAJC9 DNMT1 DNTTIP1 DOCK10 DPH3 DPP9 DPYSL3 DRAM1 DRAP1 DSEL DTX3L DTYMK DUSP3 DUSP5 DUSP6 DUT DYNC1LI2 E2F5 EBP ECH1 EEF1A1 EEF1A2 EFEMP1 EFEMP2 EFNA5 EFR3A EGFLAM EGFR EIF2S3 EIF3E EIF3F EIF3L EIF4B EIF4EBP1 EIF4G3 EIF5A EIF6 ELL2 EMP2 ENAH ENC1 ENDOD1 ENG ENPP1 ENSA EPAS1 EPHB2 EPHX1 ERCC1 EREG ERLEC1 ETFRF1 ETS2 EVI5 EXOSC2 EXOSC8 EXT1 EZH2 F2R F2RL2 F3 FABP5 FADS3 FAM167A FAM174C FAM177A1 FAM20C FAM89A FAM89B FASN FAT1 FBL FBLN1 FBLN5 FBN1 FCGRT FDFT1 FDPS FDXR FGF2 FGF5 FGF7 FH FHL1 FIBIN FILIP1L FJX1 FKBP5 FKBP7 FLOT1 FLT1 FNDC3B FOXF1 FOXM1 FOXP1 FRMD4A FRY FSTL1 FSTL3 FTH1 FTL FUCA1 G6PC3 G6PD GABARAP GABARAPL1 GALNT1 GALNT5 GART GAS2L1 GAS6 GBP1 GBP3 GCLM GCNT1 GDE1 GGCT GINS2 GJC1 GK GLIPR1 GLO1 GLRX GLS GMPS GNAS GNG11 GNPNAT1 GOLM1 GOPC GPR157 GPRC5A GPSM2 GPX3 GRK5 GSTM3 GTF2F2 GTF2I GTPBP6 GUK1 GYPC H1-10 H2AZ1 H2AZ2 HACD1 HACD3 HAUS4 HDDC3 HDGF HDGFL3 HDHD5 HDIP1 HEG1 HELLS HERC3 HES1 HGF HHEX HHIP HIF1A HIF3A HIPK2 HLA-A HLA-B HLA-C HMCES HMGA1 HMGA2 HMGB1 HMGB3 HMGCS1 HNMT HNRNPA1 HNRNPA1L3 HNRNPA2B1 HNRNPA3 HNRNPD HNRNPDL HNRNPF HNRNPH3 HNRNPM HNRNPR HOXB2 HPCAL1 HPF1 HPRT1 HS6ST1 HSBP1L1 HSD11B1 HSD17B10 HSD17B2 HSP90AA1 HSPD1 HSPG2 HTATIP2 HTRA1 HYI IARS1 ID3 IDS IER3 IER5 IFI16 IFI27L2 IFI6 IFIT1 IFIT3 IFITM2 IFITM3 IGF2 IGF2BP3 IGFBP2 IGFBP5 IGFBP7 IL11 IL13RA1 IL18 IL32 IL4R IL6ST ILF2 ILF3 IMPDH2 INHBA INMT INSIG1 IPO5 IRAK1 IRF1 ISG15 ISL1 ITGA1 ITGA6 ITGAE ITGB3BP ITGB5 ITPR1 ITPRID2 JAK1 JAM3 JOSD2 KCNG1 KCNK6 KHDRBS3 KIF20A KITLG KLF2 KPNB1 KRABD1 KRT18 KRT19 KRT8 KYNU LACTB LAGE3 LAMA2 LAMA5 LAMB1 LAPTM4B LASP1 LDHB LDOC1 LEPROT LHFPL6 LIF LIG1 LIMCH1 LIMS1 LIN7A LITAF LMNB1 LMO7 LOX LOXL1 LPAR1 LPAR3 LPIN2 LPP LPXN LRCH2 LRP1 LRR1 LSM2 LSM5 LSM8 LUM LY6E MACF1 MAD2L1 MAGED1 MAGEF1 MAGEH1 MALL MAN2A1 MANBA MAOA MAP1A MAP1B MAP4K3 MAP4K4 MARCKS MARCKSL1 MASP1 MAST4 MAT2A MAZ MBNL2 MBOAT2 MBP MCM2 MCM3 MCM4 MCM5 MCM6 MCM7 MCRIP2 MCUB ME1 MEIS1 MEIS2 MET METRN METTL9 MFAP2 MFGE8 MFSD12 MGMT MIDN MITF MKI67 MLLT11 MMD MME MMP17 MMP2 MPC2 MPHOSPH6 MPZL1 MRC2 MRPL17 MRPL3 MRPL39 MRPS18B MRPS2 MRPS6 MRTO4 MSH2 MSH6 MSMO1 MSRB2 MT-ATP6 MT-ND2 MT-ND6 MT1E MT1X MT2A MTHFD1 MVK MXD4 MYADM MYBL2 MYCBP2 MYD88 MYEOV MYH10 MYL6 MYLK MZT1 MZT2A NABP1 NACA NAE1 NALF1 NASP NAV2 NBDY NBL1 NCAPD2 NCKAP5 NDFIP2 NDUFA1 NDUFA13 NDUFA3 NDUFB1 NDUFC2 NECTIN3 NEGR1 NFE2L2 NFE2L3 NFIA NHERF2 NICOL1 NID1 NINJ1 NIPA1 NIPAL3 NKD2 NME3 NNMT NOP53 NPC1 NPM1 NPM3 NQO1 NR2F2 NRGN NRP1 NRP2 NSD2 NSG1 NSMCE4A NTM NTMT1 NUCKS1 NUDT1 NUDT15 NUF2 NUFIP2 NUP37 NUSAP1 OAF OGFRL1 OPN3 OSGIN1 OST4 OSTM1 OTULINL OXTR P3H2 PA2G4 PACSIN3 PAICS PAK2 PALLD PALM2AKAP2 PAM PAMR1 PAPPA PAPSS2 PARD3B PARP1 PARP14 PBK PCDH18 PCDH7 PCLAF PCNA PCNP PCOLCE PCYOX1 PDE1C PDGFB PDIA6 PDLIM1 PDLIM3 PDLIM7 PDPN PEA15 PEF1 PEMT PFKP PGRMC2 PHACTR2 PHF19 PHF3 PHF5A PHGDH PHLDA1 PHLDA2 PHLDA3 PIMREG PITX1 PLAC8 PLAC9 PLAT PLAU PLEC PLEKHJ1 PLEKHO1 PLK1 PLP2 PLPP4 PLXNA3 PMF1 PMP22 PNPLA2 PNPLA3 POC1A PODNL1 POLE4 POLR2H POLR2L POLR3G PPIH PPM1G PPP1CC PRC1 PRDX1 PRKAA2 PRKACB PROCR PRPS2 PRRX1 PRSS12 PRSS23 PRSS3 PSIP1 PSMB10 PSMB9 PSMC5 PSMG1 PTGER2 PTGES3 PTGR1 PTGS1 PTMA PTPRJ PTPRK PTPRN2 PTTG1 PTTG1IP PTX3 PUF60 PXDN QPRT RAB11FIP1 RAB27B RAB3B RAB5IF RAC2 RAD21 RAI14 RALA RAN RANBP1 RAPGEF2 RBBP7 RBBP8 RBMS2 RBMS3 RBPJ RCAN1 RCC1 RCN3 RDH10 RFC1 RFC2 RFC4 RFC5 RFLNB RGMB RGS10 RGS17 RGS4 RHOB RHOBTB3 RHOQ RND3 RNF145 ROBO1 ROMO1 RPA3 RPIA RPL14 RPL21 RPL3 RPL30 RPL35A RPL39L RPL4 RPL5 RPL6 RPL7 RPS16 RPS23 RPS25 RPS27A RPS3 RPS6KA2 RPS6KB2 RRBP1 RRM1 RRM2 RRP7A RTL8B RTL8C RTTN RUVBL2 S100A13 S100A16 S100A6 SAAL1 SAC3D1 SACS SAMD11 SAMD9L SAMHD1 SBDS SCARA3 SCUBE3 SDC3 SEC31A SEC61G SEC62 SECISBP2L SELENOM SEMA3C SEMA7A SEPHS1 SEPTIN10 SERBP1 SERINC1 SERINC2 SERPINB1 SERPINE2 SERPINF1 SF3B3 SFMBT2 SFRP1 SH3BP5 SHC1 SHMT2 SIPA1L1 SIX1 SKIL SLC10A3 SLC12A8 SLC14A1 SLC16A14 SLC16A3 SLC16A4 SLC16A6 SLC16A7 SLC1A1 SLC25A5 SLC26A2 SLC2A1 SLC2A12 SLC30A1 SLC31A1 SLC35F6 SLC38A2 SLC44A1 SLC44A2 SLC4A4 SLC4A7 SLC6A8 SLC7A11 SLC7A2 SLFN5 SLIT2 SMARCD3 SMC2 SMC4 SMIM41 SMS SMURF2 SNAPC1 SNCA SNCG SNRK SNRNP70 SNRPA SNRPA1 SNRPB SNRPD1 SNRPE SNRPF SNRPG SNRPN SNX18 SNX2 SOCS2 SOD2 SOX4 SPAG5 SPARC SPATC1L SPATS2 SPC25 SPHK1 SPOCK1 SPON2 SPTSSA SQLE SQSTM1 SRI SRP9 SRSF4 SRXN1 SSH1 SSR3 SSRP1 SSX2IP STARD4 STAT1 STAT3 STC2 STEAP1 STEAP3 STK17A STK38 STMN1 STMN3 STOM STOML2 STXBP6 SYNGR2 SYTL2 TAF13 TAGLN2 TALDO1 TAP1 TAX1BP1 TBC1D2 TBXAS1 TCEAL9 TCF12 TCF21 TCP1 TENM1 TENT5C TFPI2 TGFB2 TGFBI TGFBR3L TGM2 THBS1 THBS2 THY1 TIMM8B TIPARP TK1 TLN1 TM4SF1 TMEM100 TMEM106B TMEM106C TMEM109 TMEM131 TMEM154 TMEM171 TMEM179B TMEM51 TMEM59 TMEM97 TMPO TMTC1 TNFAIP1 TNFAIP2 TNFRSF10D TNFRSF11B TNFRSF12A TNFRSF1B TNFRSF21 TNFRSF6B TNPO1 TOMM34 TOP1 TOP2A TP53I3 TPBG TPM1 TPM2 TPX2 TRAM1 TRAPPC2L TRIP13 TROAP TRPA1 TSC22D2 TSPAN14 TSPAN5 TTLL7 TUBA1B TUBA4A TUBB TUBB2A TUBB3 TUBB4B TWIST2 TXNDC5 TXNIP TXNRD1 TYMS U2AF1L4 UACA UAP1 UBE2Q1 UBE2T UBL5 UCHL1 UGDH UHRF1 ULBP2 UQCC1 UQCR11 UROS USB1 USP1 USP44 USP46 USP53 UXS1 VAMP5 VAMP8 VAT1 VCAM1 VCL VIM VOPP1 VPS4B VWA5A WASHC4 WDR41 WFDC1 WIPI1 WNK4 WNT5A WNT7B XAF1 XPOT YIPF3 YIPF5 YME1L1 YWHAG ZBTB20 ZFAND5 ZMYND8 ZNF511 ZNF706 ZNHIT1 ZPR1

Column: media-2.xlsx-N1-gene
Caption: shown in (C) and (D); Full list of differentially expressed genes is available in **SI Table 1**
Genes (1812): A1BG AAK1 AASS AATF ABCA8 ABCC3 ABCE1 ABCF1 ABCF2 ABI3BP ABLIM3 ACAA2 ACAT2 ACBD3 ACLY ACO1 ACO2 ACP1 ACSL3 ACTA2 ACTB ACTG1 ACTG2 ACTL6A ACTN1 ACTR10 ACTR2 ACTR3 ACTR6 ACYP1 ADAM10 ADAM9 ADAMTS1 ADARB1 ADD3 ADGRL2 ADH5 ADIRF ADM AEBP1 AFAP1 AFDN AHCTF1 AHI1 AHNAK AHNAK2 AK2 AK4 AK5 AKAP12 AKAP13 AKR1B1 AKT1 ALDH1A1 ALDH1A3 ALDH7A1 ALKBH2 ALYREF ANAPC11 ANAPC15 ANAPC16 ANGPTL4 ANKRD17 ANKRD28 ANKRD35 ANLN ANPEP ANTXR2 ANXA1 ANXA2 ANXA4 ANXA5 ANXA6 ANXA7 AP2B1 AP2S1 AP3B1 AP3S1 APC APCDD1 APEX1 APLP2 APMAP APOBEC3C APOLD1 APP APPBP2 ARCN1 AREG ARF1 ARF4 ARFGAP3 ARFIP1 ARHGAP10 ARHGAP18 ARHGAP21 ARHGAP29 ARHGAP5 ARHGAP6 ARHGEF12 ARHGEF28 ARL1 ARL4C ARL6IP4 ARL6IP5 ARLN ARMCX1 ARPC3 ARPC5 ARSJ ARSK ASB5 ASCC3 ASPH ASPHD1 ASS1 ATF4 ATF7IP ATIC ATOX1 ATP13A3 ATP1B1 ATP2B1 ATP5F1A ATP5F1B ATP5F1C ATP5F1E ATP5IF1 ATP5ME ATP5MJ ATP5MK ATP5PF ATP6AP2 ATP8B1 ATRX ATXN10 ATXN7L3B AURKAIP1 AVEN AVPI1 AXL AZI2 B4GALT1 BAG2 BAX BCKDK BCL10 BCL2L1 BCL2L12 BCL9L BCLAF1 BET1 BGN BHLHE40 BHMT2 BID BIRC2 BIRC3 BIRC6 BLVRA BLVRB BMP4 BMS1 BNIP3 BNIP3L BOLA1 BOLA3 BOP1 BRD9 BRI3 BRIX1 BTBD1 BTF3L4 BUB1 BUB3 BUD31 BZW1 BZW2 C14orf119 C16orf95 C19orf53 C1GALT1C1 C1QL1 C1QTNF1 C1R C1orf122 C1orf54 C2CD2 C8orf33 CA12 CA9 CACNA2D1 CACUL1 CALHM6 CALM1 CALM2 CALR CALU CAMK2D CAMK2N1 CANX CAP1 CAPN1 CAPZA2 CAPZB CARD19 CARHSP1 CARS1 CASP3 CAV1 CAV2 CBX3 CCBE1 CCDC34 CCDC47 CCDC71L CCDC80 CCDC85B CCDC92 CCL2 CCL20 CCN1 CCN2 CCNA1 CCNB1 CCND1 CCNDBP1 CCNG1 CCNL1 CCPG1 CCT2 CCT3 CCT4 CCT5 CCT6A CCT7 CCT8 CD164 CD248 CD44 CD46 CD59 CD63 CD81 CD9 CD99 CDA CDC123 CDC25B CDC42 CDC50A CDCA7L CDCP1 CDH6 CDIP1 CDK4 CDK5RAP2 CDKN1A CDKN2A CDYL CEBPZ CENPN CENPS CENPV CEP15 CEP170 CERS2 CES1 CFDP1 CFH CFL2 CFLAR CGREF1 CHAF1A CHI3L1 CHMP3 CHMP4B CHTOP CIAO2A CIBAR1 CISD2 CISD3 CKAP5 CKB CKLF CKS1B CLCN3 CLDN11 CLDN7 CLEC11A CLEC14A CLEC2B CLIC1 CLIP1 CLMP CLTC CLU CMBL CMC1 CMPK1 CMSS1 CNDP2 CNN3 CNOT1 CNOT7 CNPY2 CNPY4 COL12A1 COL13A1 COL15A1 COL1A1 COL1A2 COL3A1 COL4A5 COL5A2 COL6A1 COL6A2 COL6A3 COL7A1 COL8A1 COMMD10 COMMD5 COMMD6 COMMD8 COPA COPB1 COPB2 COPG1 COPRS COPS2 COPS4 COPS6 COPS7A COPS9 CORO1B COX17 COX20 COX4I1 COX7A1 COX7A2 COX7C COXFA4L3 CPED1 CPM CPNE1 CPNE3 CRABP2 CREB3 CRELD2 CRIM1 CRISPLD2 CRYZ CSF1 CSF2 CSF3 CSGALNACT2 CSKMT CSPG4 CSRP1 CSRP2 CST3 CSTA CSTB CTNNA1 CTPS1 CTR9 CTSB CTSC CTSD CTSL CTXN1 CUEDC2 CUL2 CUL3 CUL4B CWC15 CXCL1 CXCL2 CXCL3 CXCL5 CXCL6 CXCL8 CYB5A CYB5B CYB5R3 CYBA CYBRD1 CYFIP1 CYP51A1 CYSTM1 DAD1 DAP DBI DBN1 DBNDD2 DBNL DCAF13 DCBLD1 DCBLD2 DCN DCPH1 DCTN2 DDB2 DDIT4 DDOST DDR2 DDX1 DDX18 DDX39A DDX39B DDX3X DDX3Y DDX46 DDX5 DECR1 DEF8 DEGS1 DEK DENND2B DERL2 DEXI DHCR24 DHCR7 DHFR DHRS3 DHRS4 DHRS7 DHX9 DIAPH3 DIMT1 DIO2 DIRAS3 DKK3 DLGAP5 DLL3 DMAC1 DNAJA1 DNAJA2 DNAJB11 DNAJB14 DNAJB4 DNAJC1 DNAJC10 DNAJC13 DNAJC19 DNAJC2 DNTTIP2 DOCK1 DOCK7 DPM1 DPY19L4 DPYSL3 DRAM1 DST DSTN DUSP1 DUSP11 DUSP23 DUSP5 DUSP6 DYNC1H1 DYNC1I2 DYNC1LI1 DYNC1LI2 DYNC2H1 DYNLL2 DYNLT3 ECD ECH1 ECHDC1 ECM1 ECPAS EEA1 EGFR EGLN1 EI24 EID1 EID3 EIF2A EIF2B2 EIF2B3 EIF2S1 EIF2S2 EIF3A EIF3D EIF3I EIF3J EIF3M EIF4A1 EIF4A2 EIF4A3 EIF4EBP1 EIF4G1 EIF4G2 EIF4G3 EIF5A EIF5B ELL2 ELOB ELOVL1 ELOVL6 EMC2 EMILIN1 EML2 EMP2 ENDOD1 ENDOG ENG ENO2 EP300 EPRS1 EPS8 ERCC1 ERG28 ERI3 ERP44 ERRFI1 ERVK3-1 ESD ESM1 ETHE1 ETV1 EVA1C EVI5 EWSR1 EXOSC8 EXOSC9 EXTL2 EZR F12 F2R FADS1 FADS2 FAF2 FAM107B FAM111B FAM114A1 FAM133B FAM162A FAM174C FAM20C FAM216A FAM229B FAP FARP1 FARSB FAS FASN FASTKD2 FAT1 FBL FBLN1 FBLN5 FBN1 FBN2 FBXL5 FBXO17 FBXO25 FDFT1 FDPS FDX2 FDXR FERMT1 FEZ1 FGD4 FGF2 FGF5 FGF7 FH FHL1 FHL2 FIP1L1 FJX1 FKBP10 FKBP14 FLII FLNB FLT1 FMN1 FN1 FNDC10 FOS FOSB FOSL1 FOXF1 FRMD4A FRY FST FSTL1 FTH1 FTL FUBP1 FUNDC2 FUOM FZD6 G0S2 G3BP2 G6PD GABRA2 GADD45A GAL GALNT7 GAS6 GATA2 GBP3 GCNT1 GDF15 GDI2 GFPT1 GFPT2 GIGYF2 GK GLIPR1 GLRX GLS GLT8D2 GLUD1 GMPS GNAI2 GNAI3 GNB2 GNG2 GNL2 GOLGA3 GOLGA4 GOLGB1 GOLM2 GOPC GOT1 GPANK1 GPATCH4 GPI GPRC5A GPS2 GPX4 GPX7 GPX8 GRAMD2B GREM1 GSDMD GSN GSTA4 GSTM3 GSTO1 GTF2B GTF2E2 GTF2H3 GTF3A GTPBP4 GUK1 GULP1 GUSB H1-0 H1-1 H1-10 H1-3 H1-4 H1-5 H2AC6 H2AJ H2BC11 H4C3 H6PD HACD1 HADH HADHA HADHB HARS1 HAS2 HAT1 HAX1 HCFC1R1 HDGF HDGFL2 HEBP2 HERC4 HES4 HEXB HGF HHIP HIBADH HIBCH HIC1 HIF3A HIGD2A HILPDA HINT1 HK2 HLA-B HLA-C HMGCR HMGCS1 HMGN2 HMGN3 HNRNPA2B1 HNRNPA3 HNRNPF HNRNPH2 HNRNPH3 HNRNPK HNRNPU HOMER1 HOXB2 HPF1 HPRT1 HSBP1L1 HSD11B1 HSD17B12 HSD17B4 HSD17B7 HSP90AA1 HSP90AB1 HSP90B1 HSPA4 HSPA5 HSPA8 HSPA9 HSPB1 HSPB6 HSPD1 HUWE1 ID1 ID3 IDH1 IDH3A IDI1 IER2 IER3 IER5 IER5L IFITM3 IFNGR1 IFNGR2 IGF2R IGFBP2 IGFBP6 IGFBP7 IK IL11 IL13RA2 IL1A IL1B IL6 IL6ST IL7R ILF2 ILK IMMT IMP3 IMPA1 IMPA2 ING2 INHBA INMT INSIG1 INSIG2 INTS11 INTS8 IPO5 IRF9 IRS1 IRS2 ISL1 ISLR ISOC2 ITGA2 ITGA3 ITGA4 ITGA6 ITGAE ITGB1BP1 ITGBL1 ITM2B ITM2C ITPRID2 JAM3 JCAD JKAMP JTB JUN JUND JUP KCNJ15 KCTD3 KDELR1 KDELR3 KDM1A KHDRBS3 KIAA0586 KIDINS220 KIFBP KIFC3 KITLG KLF2 KLF6 KLF9 KLHL35 KNL1 KPNA2 KPNA4 KPNB1 KRR1 KRT18 KRT19 KRT34 KRT7 KRT81 KRTAP1-5 KYAT3 LAGE3 LAMA2 LAMB1 LAMC1 LAMP2 LAP3 LAPTM4A LAPTM4B LARP4 LBR LDLR LDOC1 LEO1 LGALS1 LGALS3 LGALS3BP LIFR LIMA1 LIMD2 LIN7A LIPA LMAN1 LMF2 LMNA LMNB1 LMO7 LONP1 LOX LOXL1 LOXL2 LOXL3 LPCAT3 LPIN1 LPXN LRP1 LRP8 LRPAP1 LRPPRC LRRC1 LRRC17 LRRC41 LRRC61 LSM3 LSM4 LSM5 LSS LTBP1 LTBP3 LTN1 LTV1 LUC7L2 LUZP1 LXN LYAR LYRM4 M6PR MACF1 MAD2L2 MAF1 MAFF MAGED1 MAGED2 MAGEF1 MAGEH1 MAGI2 MAGOH MALL MAN1B1 MAN2A1 MANBAL MANEA MANF MAP1A MAP1B MAP3K5 MAP4 MAP4K4 MAPK1 MAPK3 MAPRE2 MARCKS MARCKSL1 MBP MCFD2 MCM7 MCRIP2 MCUR1 MDH1 MDH2 MDK MDM2 ME1 MEA1 MED27 MEIS1 MEIS2 MEPCE MEST MET METAP2 METRN METTL26 METTL2A MFAP2 MFGE8 MFN1 MGST1 MGST3 MIA3 MICA MICU2 MICU3 MID1IP1 MINPP1 MIPEP MLLT11 MMAB MMP2 MOB4 MOSMO MOSPD2 MOXD1 MPHOSPH6 MPP1 MRAS MRPL1 MRPL11 MRPL12 MRPL13 MRPL14 MRPL15 MRPL23 MRPL3 MRPL33 MRPL39 MRPL44 MRPL47 MRPL51 MRPL54 MRPL55 MRPL57 MRPS12 MRPS22 MRPS24 MRPS33 MRPS9 MSANTD3 MSH6 MSMO1 MSN MSRB1 MT-ATP6 MT-CO1 MT-CO2 MT-CO3 MT-CYB MT-ND1 MT-ND4 MT-ND5 MT-ND6 MT1A MT1E MT1M MT1X MT2A MTAP MTHFD1 MTHFD2 MTHFS MTLN MTUS1 MVD MVK MVP MXI1 MXRA5 MXRA8 MYADM MYEOV MYH9 MYL12A MYL12B MYL6B MYO10 MYO6 MYOF MZT2A NAA15 NAA20 NAA38 NAALADL1 NABP2 NAE1 NAMPT NANS NAP1L1 NAPA NARF NASP NAV1 NAV3 NBDY NBL1 NBN NCEH1 NCOR2 NDN NDRG1 NDUFA1 NDUFA11 NDUFA2 NDUFA3 NDUFAF2 NDUFB1 NDUFB10 NDUFB2 NDUFB3 NDUFB5 NDUFB9 NDUFC1 NDUFS1 NDUFS2 NECTIN2 NEFH NENF NES NETO2 NEU1 NF1 NF2 NFAT5 NFE2L3 NFIL3 NFKBIA NFKBIZ NHERF1 NHP2 NICOL1 NID1 NID2 NIFK NINJ1 NIP7 NIPSNAP1 NMB NME4 NMRAL1 NMT1 NMT2 NOC3L NOL11 NOP53 NOP58 NPM1 NPM3 NPR3 NPTN NPTX1 NPW NR2F1 NR2F2 NRIP1 NRP1 NRP2 NSA2 NSD3 NSDHL NSMCE3 NSRP1 NT5E NTM NUCB1 NUDC NUDCD1 NUDT14 NUP107 NUP37 NUPR1 NXT1 OAF OAT OAZ2 OCIAD1 OCIAD2 OGFRL1 OS9 OSBP OSR2 OST4 OSTC OSTF1 OTULINL OXCT1 OXTR P3H1 P4HA1 P4HB PAFAH1B2 PAFAH1B3 PAGR1 PAK1IP1 PALM2AKAP2 PAM16 PAMR1 PANK3 PANX1 PAPPA PAPSS1 PAPSS2 PARL PARP14 PARP4 PCBP1 PCDH18 PCDH7 PCDH9 PCID2 PCLAF PCMT1 PCMTD1 PCNA PCOLCE PCYOX1 PCYT2 PDCD11 PDCD5 PDCD6IP PDCL3 PDE5A PDGFRA PDHB PDIA3 PDIA4 PDIA6 PDK1 PDLIM3 PDLIM5 PDLIM7 PDP1 PDZD8 PEG10 PEPD PERP PET100 PFDN1 PFDN2 PGAP4 PGD PGM1 PGM2 PGM3 PGRMC1 PHB2 PHC2 PHKB PHLDA1 PHLDA2 PHTF2 PIGK PIH1D1 PITPNB PITRM1 PITX1 PJA2 PKDCC PKM PKN2 PLAC9 PLAT PLAU PLAUR PLCB4 PLD3 PLEKHO1 PLIN2 PLIN3 PLK2 PLOD3 PLPP2 PLRG1 PLS3 PLTP PLXNB2 PMAIP1 PMM1 PNMA1 PNPT1 PNRC1 POLD2 POLDIP2 POLE3 POLE4 POLR1D POLR2B POLR2I POLR2J POLR2J3 POLR2L POLR3G POP7 POR POSTN PPA1 PPIA PPIB PPIL4 PPIP5K2 PPME1 PPP1R10 PPP1R12A PPP1R15A PPP1R7 PRC1 PRCP PRDM8 PRDX1 PRDX6 PRELID1 PRIM2 PRKAR1A PRKDC PRMT1 PRMT2 PRMT3 PRNP PROCR PRP4K PRR14L PRRX1 PRSS12 PRSS3 PSG5 PSMA1 PSMA2 PSMA3 PSMA5 PSMB1 PSMC2 PSMC4 PSMC6 PSMD1 PSMD11 PSMD12 PSMD13 PSMD2 PSMD6 PSMD7 PSMD8 PSME3 PSMG3 PSTK PTBP3 PTGER4 PTGES3 PTGS1 PTN PTPN1 PTPRF PTPRN2 PTRHD1 PTX3 PUF60 PXDN PYGL QPRT QSOX1 RAB11A RAB13 RAB14 RAB31 RAB32 RAB34 RAB3GAP1 RAB4A RAB5IF RAB8A RABEP1 RABGGTB RAC2 RAD1 RAMP1 RANBP2 RAP1GDS1 RARB RARRES1 RARS1 RASIP1 RASSF6 RASSF8 RBBP7 RBCK1 RBM27 RBM3 RBMX RBX1 RCN1 RCN2 RCN3 RDH11 RDX RECQL REEP5 RESF1 REXO4 RFC1 RFK RFNG RGCC RGMB RGS17 RGS4 RHBDF1 RHEB RHOB RHOBTB3 RIOK2 RITA1 RNASEH2B RNASEH2C RND3 RNF115 RNF145 RNF24 RNF5 RNMT RNPEP RNPEPL1 ROMO1 RPL13A RPL27A RPL31 RPL34 RPL36 RPL36A RPL37 RPL37A RPL38 RPL39 RPL39L RPL7L1 RPLP2 RPN1 RPN2 RPP25 RPS10 RPS17 RPS20 RPS21 RPS27 RPS27L RPS28 RPS29 RPS6KB2 RRM2B RSRC1 RSU1 RTCB RTF1 RTN3 RTN4 RUFY3 RUVBL1 S100A11 S100A2 S1PR3 SAA1 SAA2 SACS SAFB SAMD1 SAMD11 SAMM50 SAP30 SAR1B SC5D SCARA3 SCARB2 SCD SCFD1 SCN9A SCP2 SCPEP1 SCUBE3 SDCBP SDHA SDHD SDR39U1 SEC14L1 SEC23A SEC24D SEC31A SEL1L SELENOF SELENOH SEMA3A SEPTIN10 SEPTIN7 SERINC2 SERPINB1 SERPINE1 SERPINE2 SERPINF1 SETD2 SETX SEZ6L2 SF3A3 SF3B1 SF3B2 SF3B4 SFPQ SFRP1 SGCB SGCE SGIP1 SGK1 SH2D4A SH3BP1 SH3RF1 SIVA1 SIX1 SKIC3 SKP1 SLC12A2 SLC16A3 SLC25A1 SLC25A3 SLC25A39 SLC25A5 SLC25A6 SLC27A5 SLC2A1 SLC2A3 SLC35E4 SLC38A1 SLC38A5 SLC39A14 SLC39A8 SLC3A2 SLC43A3 SLC44A1 SLC44A2 SLC4A1AP SLC4A2 SLC71A1 SLC7A11 SLC7A2 SLC7A5 SLC9D1 SLFN5 SLIRP SLIT2 SLK SLX9 SMARCA1 SMARCA5 SMC6 SMTN SMU1 SMURF2 SNCA SND1 SNF8 SNRNP25 SNRNP27 SNRNP40 SNRPD2 SNRPD3 SNRPE SNRPG SNX14 SNX2 SNX24 SNX6 SNX7 SOCS1 SOCS3 SOCS5 SOD1 SOD2 SOX4 SPAG4 SPAG9 SPARC SPART SPATC1L SPCS2 SPDL1 SPECC1 SPG21 SPON2 SPPL2A SPRY2 SPRY4 SPTBN1 SPTSSA SQLE SREBF1 SREBF2 SREK1IP1 SRFBP1 SRGAP1 SRGN SRI SRM SRP54 SRP68 SRPRA SRPX2 SSB SSBP4 SSR2 SSR3 SSX2IP STARD4 STC2 STK17A STK3 STK39 STMN1 STMN3 STOM STT3B STUB1 STXBP3 SUCLA2 SUCLG2 SULF1 SUMO3 SUPT4H1 SURF1 SVIP SWAP70 SYF2 SYNE1 SYNGR3 SYNJ2 SYNPO SYPL1 SYT1 SYTL2 SZRD1 TACC1 TAF11 TAF7 TAGLN TALDO1 TARBP2 TAX1BP3 TBCA TBL3 TBX2 TBXAS1 TCEAL7 TCF12 TCF4 TEAD1 TECR TEN1 TES TFB1M TFDP2 TFPI TFPI2 TFRC TGFB1I1 TGFBR2 THBS2 THOC3 THRAP3 THSD4 THY1 TIGAR TIMM13 TIMM23 TIMM44 TIMM8B TIMM9 TIMP1 TIMP3 TIPRL TJP2 TKT TLCD3A TLCD5 TM4SF1 TM7SF2 TM7SF3 TM9SF1 TM9SF2 TMA16 TMA7 TMBIM4 TMBIM6 TMED10 TMED7 TMED9 TMEM100 TMEM106B TMEM120A TMEM131 TMEM147 TMEM14B TMEM154 TMEM158 TMEM160 TMEM171 TMEM205 TMEM258 TMEM41B TMEM45A TMEM54 TMEM59 TMSB10 TMTC1 TMTC3 TMX3 TNFAIP2 TNFRSF10D TNFRSF19 TNFRSF6B TNFSF4 TNIP1 TNNT1 TNPO1 TNRC6A TOB1 TOMM20 TOMM5 TOMM7 TOP1 TOP2A TOX TOX2 TPGS2 TPM3 TPMT TPP2 TPT1 TRABD2A TRAM1 TRAM2 TRAPPC12 TRAPPC4 TRIM22 TRIM25 TRIM56 TRIOBP TRIP11 TRNP1 TRPA1 TRPV2 TSC22D3 TSG101 TSLIG2 TSLIG3A TSPAN14 TSPAN5 TSPAN9 TSR3 TST TTC39C TTYH3 TUBA1A TUBA1B TUBA1C TUBA4A TUBB TUBB2A TUBB3 TUBB4B TUBB6 TUBG1 TUBGCP2 TUSC2 TWF2 TXNDC5 TXNDC9 TXNIP TXNL4A TXNRD1 TYMS UACA UAP1 UBA3 UBA5 UBA6 UBB UBC UBE2E2 UBE2F UBE2K UBE2N UBE2S UBE2T UBL5 UBLCP1 UBXN1 UBXN4 UBXN6 UCHL1 UCP2 UFL1 UGDH UGP2 UHMK1 UPF2 UPK3BL1 UPP1 UQCC3 UQCC5 UQCR11 UQCRC2 UQCRH UQCRQ UROS USP14 USP15 USP44 USP53 UTP18 UTP20 UTP3 UTP6 UTRN UXT VAMP5 VARS1 VASN VASP VBP1 VCAM1 VCP VEPH1 VGLL3 VIM VMA21 VPS13A VPS13C VPS16 VPS25 VPS26A VPS28 VPS29 VRK1 VTI1B VWA5A WASHC4 WBP2 WDR13 WDR4 WDR41 WDR45B WDR46 WDR54 WDR70 WDR75 WLS WNK4 WNT5A WNT5B WNT7B WTAP WWC3 WWTR1 XBP1 XRCC5 XRCC6 XRN1 XRRA1 YAF2 YARS2 YDJC YKT6 YTHDC1 YWHAH ZC3H12A ZC3H15 ZC3H7A ZCCHC17 ZCCHC9 ZCRB1 ZEB1 ZEB2 ZFAND2A ZFC3H1 ZFHX4 ZFP36 ZFP36L2 ZFR ZFR2 ZMAT3 ZMPSTE24 ZNF37A ZNF395 ZNF428 ZNF503 ZNF511 ZNF580 ZNF638 ZNF770 ZNHIT1 ZP1 ZSCAN18
